Paper: PMC4261940
Gene lists read by software from the paper's tables and supplementary files (Rummagene). Names were converted to human gene symbols, whatever the organism studied; row order is not kept.

Column: pr5007697_si_004.xlsx-sort_list_xls-Unnamed_1
Caption: pr5007697_si_004.xlsx
Genes (53): KMT2D, ANTXR1, GATA4, SORBS1, CEP89, SLC22A23, KSR1, ANKS1B, KDM2A, PER1, TRAPPC14, ZNF687, NFIB, SOX7, EPS8, FETUB, TNS2, SRRM2, URI1, WIPF1, LIN9, BCL11B, PLXNA1, SCARF1, AFAP1L2, ANKRD33B, SH3RF1, TICAM1, CDT1, CASK, MUC5B, KMT2B, LIMCH1, MUC2, ZNF469, IQCN, KIF4A, SLX4, DMRT2, NRIP2, SRCAP, TAB3, WASF2, NOBOX, CASKIN1, SNTB1, CC2D1A, PLEKHG2, PLEKHA4, GABRA6, PACS2, SAMD14, BCL11A
